Paper: PMC12031381
Gene lists read by software from the paper's tables and supplementary files (Rummagene). Names were converted to human gene symbols, whatever the organism studied; row order is not kept.

Column: vetsci-12-00295.nxml-Table_1-Gene_5; vetsci-12-00295.nxml-Table_3-Gene_2
Genes (7): CPQ BMAL1 RNF144B FOXP2 XKR9 SDK1 GP9
